Paper: PMC7604621
Gene lists read by software from the paper's tables and supplementary files (Rummagene). Names were converted to human gene symbols, whatever the organism studied; row order is not kept.

Column: EMBJ-39-e106003-s002.xlsx-Sheet1-Table_EV1_List_of_transcripts_enriched_in_HUVEC_protrusions_and_enrichment_levels_across_cell_types
Caption: of migrating primary human umbilical vein ECs (HUVECs) in vitro (Fig 1A and B; **Table EV1**)  Table EV1  Click here for additional data file
Genes (199): ABHD14B ACTB AK5 ANP32B ATP5ME ATP5MF ATP5PO BAIAP2L1 BCL2L12 BOLA3 C1orf115 C22orf39 CACNG8 CCDC124 CCDC34 CCDC85B CCN1 CCN2 CEBPB CEND1 CENPB CENPH CENPW CENPX CGNL1 CLEC2D COPS9 COX20 COX8A DDT DHRS4L2 DKK1 DRAP1 DUSP23 EDN1 EEF1AKMT1 EIF4EBP1 EIF5AL1 ETFB FBL FBXO32 FKBP1B GAL GDF11 GGCT GTF3A GTF3C6 HCFC1R1 HINT2 HIRA HLA-DPB1 HOPX HRAS HSPB6 HSPE1 ID1 IDNK JTB KCNK6 KIF1C KLF2 KRT80 LPAR1 LSM5 MCRIP1 MFSD2B MGARP MICOS10 MPND MRPL12 MRPL52 MRPL57 MRPS26 MRTO4 MT1E MT1X MT2A MTLN MZT2A MZT2B NAA10 NACA2 NDUFAF3 NDUFAF8 NDUFB2 NDUFB8 NDUFC1 NEGR1 NET1 NHERF2 NICOL1 NPIPB4 NPIPB5 NPM3 NRGN NTHL1 NUDT16 PABPC3 PHLDA2 PLAC8 PMF1 POLE4 POLR1G POLR2L POLR3GL PPDPF PPP1R14B PRR13 PRSS3 PSMA2 PXMP2 RAB13 RANBP1 RASSF3 ROMO1 RPA3 RPL11 RPL12 RPL13 RPL13A RPL14 RPL18 RPL18A RPL21 RPL22L1 RPL23 RPL23A RPL26 RPL27A RPL28 RPL30 RPL31 RPL32 RPL34 RPL35 RPL36 RPL37 RPL37A RPL38 RPL39 RPL8 RPL9 RPLP1 RPLP2 RPS12 RPS13 RPS14 RPS15 RPS15A RPS16 RPS17 RPS18 RPS19 RPS2 RPS20 RPS21 RPS23 RPS24 RPS25 RPS27 RPS27A RPS28 RPS29 RPS3 RPS3A RPS6 RPS8 RPSA RWDD1 SLC25A10 SLC2A4RG SLIRP SNRNP25 SNRPF SRM SURF2 TAF10 TAX1BP3 TIMCC TMA7 TMEM160 TMEM256 TOMM7 TRAK2 TSR3 TXNL4A UCHL3 UQCC3 UQCC5 UQCRHL UXT VGLL3 WDR4 XTBD1 YBX1 ZDHHC12 ZNF580 ZNF593 ZSWIM9

Column: EMBJ-39-e106003-s002.xlsx-Sheet1-Unnamed_1
Caption: of migrating primary human umbilical vein ECs (HUVECs) in vitro (Fig 1A and B; **Table EV1**)  Table EV1  Click here for additional data file
Genes (200): ABHD14B ACTB AK5 ANP32B ATP5ME ATP5MF ATP5PO BAIAP2L1 BCL2L12 BOLA3 C1orf115 C22orf39 CACNG8 CCDC124 CCDC34 CCDC85B CCN1 CCN2 CEBPB CEND1 CENPB CENPH CENPW CGNL1 CLEC2D COPS9 COX20 COX8A DDT DHRS4L2 DKK1 DRAP1 DUSP23 EDN1 EEF1AKMT1 EIF4EBP1 EIF5AL1 ETFB FBL FBXO32 FKBP1B GAL GDF11 GGCT GTF3A GTF3C6 HCFC1R1 HINT2 HIRA HLA-DPB1 HOPX HRAS HSPB6 HSPE1 IDNK JTB KCNK6 KIF1C KLF2 KRT80 LPAR1 LSM5 MCRIP1 MFSD2B MGARP MICOS10 MPND MRPL12 MRPL52 MRPL57 MRPS26 MRTO4 MT-ND6 MT1E MT1X MT2A MTLN MZT2A MZT2B NAA10 NACA2 NDUFAF3 NDUFAF8 NDUFB2 NDUFB8 NDUFC1 NEGR1 NET1 NHERF2 NICOL1 NPIPB4 NPIPB5 NPM3 NRGN NTHL1 NUDT16 PABPC3 PHLDA2 PLAC8 PMF1 POLE4 POLR1G POLR2L POLR3GL PPDPF PPP1R14B PRR13 PRSS3 PSMA2 PXMP2 RAB13 RANBP1 RASSF3 RFLNA ROMO1 RPA3 RPL11 RPL12 RPL13 RPL13A RPL14 RPL18 RPL18A RPL21 RPL22L1 RPL23 RPL23A RPL26 RPL27A RPL28 RPL30 RPL31 RPL32 RPL34 RPL35 RPL36 RPL37 RPL37A RPL38 RPL39 RPL8 RPL9 RPLP1 RPLP2 RPS12 RPS13 RPS14 RPS15 RPS15A RPS16 RPS17 RPS18 RPS19 RPS2 RPS20 RPS21 RPS23 RPS24 RPS25 RPS27 RPS27A RPS28 RPS29 RPS3 RPS3A RPS6 RPS8 RPSA RPSA2 RWDD1 SLC25A10 SLC2A4RG SLIRP SNRNP25 SNRPF SRM SURF2 TAF10 TAX1BP3 TIMCC TMA7 TMEM160 TMEM256 TOMM7 TRAK2 TSR3 TXNL4A UCHL3 UQCC3 UQCC5 UQCRHL UXT VGLL3 WDR4 XTBD1 YBX1 ZDHHC12 ZNF580 ZNF593 ZSWIM9
